Paper: PMC5978250
Gene lists read by software from the paper's tables and supplementary files (Rummagene). Names were converted to human gene symbols, whatever the organism studied; row order is not kept.

Column: oncotarget-09-22586-s002.xlsx-LRP5_only_-_UP_-_24h-gene_name
Caption: of cell survival. Very few genes were found to be deregulated at 24 h (**Supplementary Table 1**)
Genes (5): INPP5A SMIM15 HEATR1 ACVR1C ZNF367

Column: oncotarget-09-22586-s002.xlsx-LRP6_only_-_DOWN_-_24h-gene_name
Caption: of cell survival. Very few genes were found to be deregulated at 24 h (**Supplementary Table 1**)
Genes (6): LRP6 MDM2 HSDL1 FLRT3 LARP4 CNTN5
